Paper: PMC7466145
Gene lists read by software from the paper's tables and supplementary files (Rummagene). Names were converted to human gene symbols, whatever the organism studied; row order is not kept.

Column: cancers-12-02043.nxml--mRNA
Caption: statistical model are shown in Figure 2 and more detailed data are provided in **Table 2**  mRNA Expression DataMeanSLC15A1SLC15A2ALADHMBSUROSURODABCB6CPOXPPOXABCG2FECH
Genes (11): ABCB6 ABCG2 ALAD CPOX FECH HMBS PPOX SLC15A1 SLC15A2 UROD UROS
